Paper: PMC4015755
Gene lists read by software from the paper's tables and supplementary files (Rummagene). Names were converted to human gene symbols, whatever the organism studied; row order is not kept.

Column: 1471-2407-14-149.nxml--Protein
Caption: among IL-6, IL-8, CXCR-2, SOCS-3 and VEGF H-score andmicrovascular characteristics are shown in Table **5**  Correlations between IL-6, IL-8, CXCR-2, SOCS-3 and VEGF H-score and microvascular characteristics (Results of Spearman correlation coefficient)IL-6IL-8CXCR2SOCS-3pSTAT3VEGF
Genes (6): CXCR2, PECAM1, VEGFA, TP53, SOCS3, IL6
